Paper: PMC7158365
Source: Rummagene, which extracts columns of genes from supplementary tables. Genes are given as human symbols even where the study used another organism, and not in the table's order.

Column: main.nxml--Compound
Caption: identified as inhibitors and their inhibitory activity tested individually against cathepsins B and L (**Table 6.1**)  Inhibitory Activity of Flavonoids Against Cathepsins L and BCathepsin LF1F2F3F4F5F6F7F8F9F10F11F12F13F14F15F16F17F18E-64a
Genes (11): F10, F5, F7, MAMLD1, F12, F3, F11, F9, ATP5PF, F2, F8
